Paper: PMC4990664
Gene lists read by software from the paper's tables and supplementary files (Rummagene). Names were converted to human gene symbols, whatever the organism studied; row order is not kept.

Column: main.nxml--name_in_MaxEnt; main.nxml--Varible
Caption: Tables 7 and **Table 8**  The Percent of contribution of climatic variations in the distribution of Houbara speciesC1NaybandC2C3C4C5PetrganC6
Genes (5): C2, C6, C4A, C5, C3
